Paper: PMC10348910
Source: Rummagene, which extracts columns of genes from supplementary tables. Genes are given as human symbols even where the study used another organism, and not in the table's order.

Column: 41388_2023_2747_MOESM1_ESM.pdf-63-Assay_Target
Caption: HER2+, and 47% (44/94) of TNBC breast cancer samples (Fig. 1A and Supplementary Table **S1**)  Supplementary Figures 1-9, & Tables 1-9 and 11
Genes (23): ADRB2, HTR2A, CHRM2, CNR1, HRH1, CNR2, CHRM3, OPRM1, ADRA2A, HTR1B, DRD1, AVPR1A, OPRK1, ADORA2A, ADRB1, HRH2, OPRD1, CHRM1, EDNRA, ADRA1A, CCKAR, HTR1A, HTR2B

Column: 41388_2023_2747_MOESM1_ESM.pdf-64-ADRB2
Caption: HER2+, and 47% (44/94) of TNBC breast cancer samples (Fig. 1A and Supplementary Table **S1**)  Supplementary Figures 1-9, & Tables 1-9 and 11
Genes (20): INSR, MT-CO2, OPRD1, HTR1B, CHRM2, PDE3A, OPRK1, ROCK1, MT-CO1, CNR1, AR, HTR1A, LCK, HTR3A, KDR, CNR2, MAOA, HRH2, OPRM1, DRD1

Column: 41388_2023_2747_MOESM1_ESM.pdf-66-Assay_Target
Caption: HER2+, and 47% (44/94) of TNBC breast cancer samples (Fig. 1A and Supplementary Table **S1**)  Supplementary Figures 1-9, & Tables 1-9 and 11
Genes (15): AVPR1A, ADRB2, CNR1, EDNRA, DRD1, ADRA2A, ADORA2A, CHRM1, CCKAR, HRH1, ADRB1, ADRA1A, CHRM2, CHRM3, CNR2

Column: 41388_2023_2747_MOESM1_ESM.pdf-67-HRH2
Caption: HER2+, and 47% (44/94) of TNBC breast cancer samples (Fig. 1A and Supplementary Table **S1**)  Supplementary Figures 1-9, & Tables 1-9 and 11
Genes (12): HTR1B, HRH2, SLC6A4, SLC6A3, HTR1A, OPRD1, OPRM1, HTR2B, OPRK1, HTR2A, HTR3A, AR

Column: 41388_2023_2747_MOESM1_ESM.pdf-68-NMDAR_1A_2B_
Caption: HER2+, and 47% (44/94) of TNBC breast cancer samples (Fig. 1A and Supplementary Table **S1**)  Supplementary Figures 1-9, & Tables 1-9 and 11
Genes (8): ROCK1, PDE3A, KDR, MAOA, MT-CO2, MT-CO1, LCK, INSR

Column: 41388_2023_2747_MOESM1_ESM.pdf-70-Gene_name
Caption: HER2+, and 47% (44/94) of TNBC breast cancer samples (Fig. 1A and Supplementary Table **S1**)  Supplementary Figures 1-9, & Tables 1-9 and 11
Genes (19): CDCA4, CDC6, CCNF, CXCR4, CCNG1, CCNT1, CDC27, CCNB1, CCNA2, CDK13, CDK11B, CLK3, CDCA8, CLK4, CDC20, CDC34, CLK1, CKS2, CCNB2

Column: 41388_2023_2747_MOESM2_ESM.xlsx-_R_-9b_vs_INPUT-Nearest_Ensembl
Caption: (ChIP-seq). Peak analysis revealed pY88-H4 binding to 935 sites (in 854 genes) (Supplementary Table **S10**)  Supplementary Table 10
Genes (30): CPA6, PODXL, UBE3C, ECT2, WDR1, SOX14, ABCC3, XPO1, ZNF862, ZNF12, ZNF768, ACBD6, CDH13, FNDC3A, MRPL33, ACSM1, SERP1, EMB, DCUN1D4, LHFPL7, AUP1, RCOR1, DERL3, TRAPPC2L, CST7, FRG2B, DAP3, IL15RA, TSHB, TLR3

Column: 41388_2023_2747_MOESM2_ESM.xlsx-_R_-9b_vs_INPUT-Gene_Name
Caption: (ChIP-seq). Peak analysis revealed pY88-H4 binding to 935 sites (in 854 genes) (Supplementary Table **S10**)  Supplementary Table 10
Genes (30): CDH13, ECT2, ZNF862, LHFPL7, ZNF12, DERL3, SOX14, TLR3, XPO1, SERP1, AUP1, TSHB, CPA6, DCUN1D4, MRPL33, EMB, ACSM1, UBE3C, CCL3L1, DAP3, RCOR1, IL15RA, FRG2B, ZNF768, ABCC3, TRAPPC2L, WDR1, CST7, PODXL, FNDC3A

Column: 41388_2023_2747_MOESM2_ESM.xlsx-DMSO_vs_INPUT-Nearest_Ensembl
Caption: (ChIP-seq). Peak analysis revealed pY88-H4 binding to 935 sites (in 854 genes) (Supplementary Table **S10**)  Supplementary Table 10
Genes (571): CYRIA, PIP4K2A, CTBP2, CDH22, AR, IQSEC1, PDE5A, RBFOX1, LRRC20, UNC5B, CACUL1, KNTC1, OMG, CHRNA2, OR2AP1, HSPA1A, FJX1, GPR151, TLR3, ZNF229, AIF1L, MALRD1, FIGN, KRT1, TMEM61, HIVEP3, TMBIM6, KCNK9, RNF32, MKLN1, GRAMD1B, NAB1, SORL1, PTPRC, INPP5E, SELENOK, SYCP1, RGL1, IFNA13, SLC4A11, PTPRG, TSHZ2, RAD18, PLAC9, PDGFC, ETV6, KIAA0319L, TSSK1B, SYNGR1, EPHB1, OR8G1, ESRRB, RRP1B, TPI1, ARHGEF4, ELOVL5, VASH1, OR8I2, SPTBN5, STARD13, RYK, POU3F4, LYPD6, RPE65, BRINP3, LRATD2, C2CD4A, LASP1, RAPGEF6, MAF, LYL1, NSD3, THY1, MLLT1, EIF2S3, GLT8D2, CDH9, SLC38A9, SIGLEC6, RUNX1T1, THSD7B, CAPNS2, OAF, BEND7, JARID2, ZNF519, RASAL2, ACBD6, ITFG1, NAALADL2, LHFPL7, DENND3, C4orf54, HSPH1, TPX2, TACC2, GNAL, CEP112, LRRC4C, PTCHD1, RHBDL3, RCSD1, SERPINE2, CDK15, ARHGEF10L, CAMSAP3, ADORA2B, EPS8L3, ZNF638, DUXB, GPC4, NPLOC4, GNE, TBC1D32, OPCML, PIP, SPACA9, UIMC1, BTBD8, FBN2, LRRN1, CACNG6, TENM2, ZNF620, CKB, SALL3, WNT2, OPRM1, PSMD11, CALCOCO2, PCSK2, PODXL, CLDN22, DCBLD2, MESP2, PLVAP, ARHGAP35, MAP4K4, ZNF518B, CDV3, PTPRO, LCORL, TCF4, SRRM4, RSPO1, IL5RA, CD80, PDZD8, SHANK2, NECTIN1, RSPO3, FUT4, N4BP1, RASA2, ZNF569, NXPH1, KAZN, RORA, ZCCHC3, SARS1, PARM1, SLC38A4, BANP, CD83, METTL2B, ANXA10, UPP2, ENTPD5, BCAR3, TMTC2, IGF2BP2, RDH10, ATP6AP2, LOC102723475, IQCF1, TRIO, ECT2L, ZNF561, PIK3R3, HSD17B7, XPO6, FLACC1, KCNJ18, SLC27A6, PAX1, TMEM108, FAM181B, ATF7, IQSEC2, MGST1, RBBP6, PIEZO2, KAT6A, FREM2, ALPK2, BAMBI, MAGI1, EPHA3, TTC3, POMGNT2, CWH43, BSPH1, GGNBP2, KY, TNFSF12, RIT2, ASS1, STX19, PLXDC2, CLCA4, KIAA0232, ZDHHC7, SLC46A3, CFAP46, LINGO2, DLG1, B3GAT2, ROBO2, CDH2, VWC2L, KRTAP10-6, TMEM69, TIMP3, GPC3, ICA1, BCL2A1, ALS2CL, TEX47, NXNL2, PRF1, CDH20, AACS, SNRNP27, OR7C2, ZBED8L, ANK2, THBS1, RALGPS2, CHST2, COX16, VPS26A, PPARGC1A, HECW1, CFAP263, ALG10, LRFN5, TBC1D31, B3GNT2, STK11, ADGRL2, CDK5RAP2, LDLRAD3, INSR, LGR5, GLDN, PLCXD3, EMB, MSR1, HMGXB3, MCUR1, SH3BGRL3, APPL1, ADGRE1, PDE4D, CYBRD1, SMARCA2, TUBB2A, ADCY5, USF1, PGCKA1, NMUR2, CRACDL, FCHSD2, TINCR, ZIC4, DYRK2, GPR26, MTCL1, DEK, MC2R, RPRM, RTN2, C14orf39, C19orf33, CDC14C, WASHC5, COPS4, MPRIP, KCNH3, TMEM114, SHISA2, DOLK, LNPK, ZNF335, CXCR6, ZNF845, DDX18, PDLIM2, SOX4, ANKS1A, VSTM5, EEF2KMT, PLAAT5, ST8SIA2, SLCO2B1, KCNAB1, SRSF6, AHCTF1, IGSF10, RASGEF1A, CAMK1G, ANKEF1, TEX44, PISD, INPP5A, B3GAT1, ANK1, CTTN, KCTD15, MCC, SUGP1, TNRC6A, SPACA5B, EMSY, PRPSAP1, CLIC5, SCN8A, COX14, GCG, MARCHF1, SMAD4, CEP89, HEATR9, GSE1, WDR72, KIDINS220, ITIH6, ATP6V1A, SIM2, SYT17, SLC15A2, EML6, CNTN6, PRR23E, TSR2, RBL1, CCSER1, MRPS10, TFEB, KRABD5, TDRD5, ABCA4, JPH3, S100B, SFRP2, PROKR2, ARIH2, AQP6, FNDC3A, GRHL3, TWIST1, PKD1L2, SPATA16, DCUN1D4, RBM41, TLE4, FEM1C, GRK3, PLA2G12B, MARCHF10, AJAP1, CFAP90, MMUT, PDGFRA, IGF2BP1, ARHGEF18, SCOC, NOL10, SLC35B3, SIMC1, SMAD5, ACER2, PLOD2, UBE2H, NAA20, ENPP2, ZPLD1, GABRB3, GJC1, MAP3K7, PTGR3, NTM, WWOX, INPP5F, CNTN5, DHFR2, YIPF2, GLI3, HMGB1, DVL3, SOWAHB, IGFBP3, RALY, LRRC8D, HMGA2, IQGAP2, RFX3, ATXN2, NRIP1, ZNF835, CYSLTR2, ACTC1, IL10RB, LRIG2, CDH8, FOXO1, PRKD1, ENTHD1, ZHX2, OGDH, FAM81A, CTNND2, MYLK, TENM4, CS, ZNF385D, BMPER, PLEKHA8, FGF13, SMU1, FAM13C, XKR9, PTGS2, ASB6, TMEM254, ATP8A2, NRG1, LPP, HELZ, SIAH3, HAPSTR1, NMNAT3, HORMAD2, SLCO4C1, NF1, UBASH3B, QSOX1, FOXN4, SAR1B, CDK17, OTOR, DDOST, RBMS1, RAB31, GSDME, TMEM45A, NPIPA7, DYNC1H1, CELF3, DCC, APCDD1, FAM9A, TDG, SOCS6, UFL1, PHACTR4, MRPL1, MEIS2, NBPF14, TMEM168, C1orf21, CSTL1, ERC1, ASIC2, SCGN, CCDC190, IL17REL, CUL3, RHOD, FIBIN, NR1D1, ATP9A, RESF1, CAPZB, BCL11A, GPR139, CPLANE2, ZNF350, BCORL1, LYPD4, PHACTR1, PTPN1, ZNF304, TNR, TMEM161B, JPH1, LRRTM1, SNRPN, SLIT2, CSRP2, RIMS3, TRIP12, ZNF684, TBC1D4, ZBTB18, LMX1B, ACTB, CFAP299, CXorf58, DYNLRB2, GUCY1A2, KCNK5, GET3, C1orf105, EGR2, GOT1L1, TAS2R1, IVD, COPRS, PRG4, FAM117B, CLEC4G, CLDND1, ATRNL1, VIPR2, NIPA2, GOLGA8A, UBP1, UTP3, SCFD1, LARP1B, MTF2, CCDC152, ITPR2, TCAIM, CALN1, CCDC91, OR10Q1, SLCO3A1, ZNF75D, TRIM33, RXFP2, SLC22A23, ALKBH5, TRIP13, TRAM2, SNX1, BRINP1, ZIC3, TRH, CFLAR, ITGA2, TXLNA, CPXM2, GINS1, SP4, FLYWCH1, HLA-DOB, CDKAL1, PRICKLE1, ZC3H12D, GARRE1, SERTAD4, APTX, LVRN, FMN1, NRXN2, MYO10, VANGL1, ANGPTL2, FBXL20

Column: 41388_2023_2747_MOESM2_ESM.xlsx-DMSO_vs_INPUT-Gene_Name
Caption: (ChIP-seq). Peak analysis revealed pY88-H4 binding to 935 sites (in 854 genes) (Supplementary Table **S10**)  Supplementary Table 10
Genes (573): AHCTF1, KRABD5, ACTB, TMEM114, RASAL2, PLVAP, ADORA2B, PSMD11, MCC, RORA, DYNLRB2, MGST1, CUL3, FGF13, GPR26, DYRK2, RASA2, CXorf58, DCUN1D4, PLCXD3, INSR, CS, ERC1, CCSER1, FBXL20, N4BP1, FOXO1, TMEM61, PIP4K2A, FIGN, PDE4D, FIBIN, CDH8, KCNH3, SHANK2, ZNF684, KCNJ18, CEP112, ZC3H12D, RBM41, CDK5RAP2, KCNK9, SMU1, B3GNT2, VANGL1, CFAP299, TCF4, GUCY1A2, ADCY5, IGF2BP2, AJAP1, TMEM161B, HMGB1, PDGFRA, MALRD1, ENTPD5, KAZN, RAB31, RBMS1, ANKEF1, SCFD1, MC2R, YIPF2, OGDH, IQSEC2, TUBB2A, GJC1, GLDN, UFL1, LRIG2, CDH2, XKR9, POMGNT2, CPLANE2, COPRS, NR1D1, TSHZ2, ITPR2, XPO6, LRATD2, SMAD5, EML6, ANKS1A, NPIPA7, NAALADL2, KY, NOL10, CTTN, ASIC2, CKB, WASHC5, DDX18, GABRB3, GRAMD1B, FCHSD2, SLCO2B1, HSPA1A, WNT2, NMUR2, SRSF6, CWH43, GOLGA8A, GRHL3, TWIST1, ZNF304, RPE65, DLG1, ACER2, SALL3, DDOST, RAPGEF6, KRTAP10-6, IGF2BP1, HSPH1, NECTIN1, MTCL1, ZBED8L, LRFN5, ZBTB18, SLC38A4, DCC, UBASH3B, UBP1, RXFP2, TEX47, GLI3, SPACA5B, LRRC20, VSTM5, LRRTM1, PKD1L2, EPS8L3, PLOD2, CCDC190, ANK1, THBS1, OR10Q1, IQGAP2, SYNGR1, ARHGEF10L, CXCR6, CHST2, HORMAD2, PRICKLE1, UTP3, VPS26A, JPH3, DENND3, AACS, PARM1, CYRIA, VIPR2, RIT2, CAMK1G, B3GAT2, TMBIM6, ZNF519, GSDME, BCAR3, EMB, CLIC5, CALN1, MSR1, COX16, C2CD4A, CFLAR, DYNC1H1, MYO10, PDGFC, TMEM45A, JARID2, LOC102723475, AR, IQSEC1, SLC38A9, TRIP13, C1orf105, TENM2, TNR, SOCS6, NAB1, FREM2, ROBO2, NRIP1, CEP89, DHFR2, SUGP1, SLCO3A1, CDKAL1, STX19, BMPER, DOLK, SORL1, ASS1, LYPD4, CNTN6, AIF1L, CLDND1, GGNBP2, BCORL1, CFAP46, C19orf33, BRINP1, LOC102724197, RTN2, TPX2, ALG10, ZNF638, ELOVL5, APPL1, TRIM33, HMGXB3, PTPRO, FAM13C, TRH, TINCR, APCDD1, RHBDL3, SOX4, CYBRD1, BCL2A1, RUNX1T1, TMEM254, PDZD8, UBE2H, MARCHF1, ZNF845, TMEM108, ADGRE1, ZNF620, CAMSAP3, ZNF835, ZNF385D, CD83, GPC3, KIAA0232, ZNF518B, PRG4, GLT8D2, PPARGC1A, KCNK5, CDK15, LRRN1, RIMS3, ANXA10, INPP5F, ATP6AP2, LASP1, SIMC1, SERPINE2, MYLK, ALKBH5, UNC5B, SLC46A3, HECW1, ZNF569, GPR151, TLR3, LPP, DCBLD2, ATP9A, ZNF75D, TRAM2, SYT17, CD80, MAF, WDR72, LRRC4C, TMEM69, BSPH1, SPTBN5, CTBP2, PDLIM2, LRRC8D, PCSK2, PLAAT5, CDH20, EEF2KMT, STARD13, TBC1D4, SIM2, KIAA0319L, OR8I2, CFAP90, SLC15A2, SERTAD4, INPP5A, TEX44, SNRNP27, ITIH6, TBC1D31, ARHGEF18, HELZ, SLC27A6, COPS4, IFNA13, CLCA4, ST8SIA2, RESF1, GNE, NPLOC4, MAP4K4, MAP3K7, HIVEP3, KCNAB1, MRPS10, NRG1, ASB6, FJX1, KIDINS220, CSRP2, CHRNA2, CAPZB, FUT4, APTX, AQP6, ENPP2, ZCCHC3, CDH22, CFAP263, PROKR2, CCDC91, LVRN, OPCML, PTGR3, ARHGEF4, ATP6V1A, THSD7B, WWOX, SH3BGRL3, FAM117B, VASH1, FBN2, LGR5, JPH1, IL17REL, SAR1B, CAPNS2, HSD17B7, NXNL2, ETV6, TXLNA, PLA2G12B, TBC1D32, PAX1, SCN8A, BAMBI, ITGA2, SPACA9, PRR23E, CNTN5, PTPN1, CYSLTR2, MRPL1, FLACC1, ATXN2, QSOX1, SPATA16, C4orf54, LYPD6, SYCP1, ZIC3, MTF2, OR7C2, ITFG1, IGFBP3, EPHA3, EIF2S3, CDC14C, NXPH1, LINGO2, PODXL, ATRNL1, FNDC3A, C1orf21, TTC3, ZPLD1, SCOC, MEIS2, RASGEF1A, SOWAHB, KRT1, MAGI1, RALGPS2, ANGPTL2, IL5RA, BCL11A, TAS2R1, NAA20, SNX1, KAT6A, RSPO3, SHISA2, GARRE1, ARHGAP35, TDRD5, SLC35B3, CSTL1, TNFSF12, ALS2CL, ZHX2, RCSD1, RBL1, TMEM168, HAPSTR1, CACUL1, NBPF14, IL10RB, RDH10, OAF, KNTC1, MCUR1, MARCHF10, MMUT, NTM, OPRM1, LDLRAD3, BEND7, SRRM4, LHFPL7, TMTC2, RSPO1, PIP, FLYWCH1, TLE4, METTL2B, HEATR9, SLC22A23, MPRIP, FAM81A, RALY, GET3, ALPK2, C14orf39, PRF1, RAD18, INPP5E, ECT2L, CDH9, PDE5A, SIAH3, HMGA2, EPHB1, VWC2L, PISD, USF1, GOT1L1, B3GAT1, ZNF350, KCTD15, MLLT1, FAM181B, S100B, CDK17, ANK2, EMSY, DUXB, COX14, RRP1B, CRACDL, OMG, FAM9A, BRINP3, TFEB, ACBD6, CACNG6, BTBD8, PLAC9, TNRC6A, CCDC152, RBFOX1, LARP1B, GCG, MKLN1, SELENOK, BANP, GNAL, RBBP6, ATP8A2, SLIT2, GSE1, THY1, PIK3R3, LCORL, SIGLEC6, ZDHHC7, PIEZO2, SFRP2, UPP2, OR2AP1, LNPK, SMARCA2, PGCKA1, FAM90A10, TIMP3, NRXN2, TSSK1B, CTNND2, SLC4A11, FMN1, ZNF561, HLA-DOB, ZNF229, GPR139, TSR2, POU3F4, DEK, CDV3, PTCHD1, CLEC4G, SLCO4C1, RHOD, NSD3, NF1, GRK3, ZIC4, TCAIM, TENM4, PTPRC, ATF7, PTGS2, OR8G1, LMX1B, TPI1, PRKD1, TACC2, MESP2, RFX3, ARIH2, GINS1, RPRM, ZNF335, TRIO, FOXN4, IVD, SP4, RNF32, CLDN22, PLEKHA8, DVL3, PLXDC2, CELF3, PTPRG, LYL1, IQCF1, NIPA2, ESRRB, STK11, RGL1, UIMC1, GPC4, FEM1C, SMAD4, CPXM2, ABCA4, CALCOCO2, NMNAT3, ACTC1, PHACTR4, PRPSAP1, SCGN, PHACTR1, SNRPN, OTOR, TDG, TRIP12, RYK, IGSF9B, ICA1, IGSF10, ENTHD1, ADGRL2, EGR2
